Paper: PMC11285461
Gene lists read by software from the paper's tables and supplementary files (Rummagene). Names were converted to human gene symbols, whatever the organism studied; row order is not kept.

Column: 12985_2024_Article_2437.nxml-Table_1-Gene_name
Genes (7): CXCL1, CXCL8, IFI16, IL1A, IL6, NLRP3, PLK1
